Paper: PMC11460323
Source: Rummagene, which extracts columns of genes from supplementary tables. Genes are given as human symbols even where the study used another organism, and not in the table's order.

Column: allergologieselect-8-304.nxml-Table_4-Gene
Genes (8): CARMIL2, DOCK8, MSN, NCKAP1L, STK4, TBX21, WAS, WIPF1

Column: allergologieselect-8-304.nxml-Table_5-Gene
Genes (6): CARD11, ERBIN, JAK1, MALT1, STAT5B, STAT6
